Paper: PMC6877956
Gene lists read by software from the paper's tables and supplementary files (Rummagene). Names were converted to human gene symbols, whatever the organism studied; row order is not kept.

Column: CMMM2019-1926156.nxml--Small_molecular_type; CMMM2019-1926156.nxml--Small_molecules
Caption: 14 kinds of protein-small molecules were classified and predicted. The results are shown in **Table 2**  The results of classification prediction of 14 protein-small molecules are given by using the SmoPSI modelACOADPANPATPCOAFADFMNGDPGNPNADNAPNDPSAHSAMAverage
Genes (8): ACSM3, ATP8A2, CTNNBL1, FMN1, KLK15, NDP, NPPA, WDTC1
